Paper: PMC9839452
Source: Rummagene, which extracts columns of genes from supplementary tables. Genes are given as human symbols even where the study used another organism, and not in the table's order.

Column: 41588_2022_1243_MOESM4_ESM.xlsx-Supplementary_Table_10-Genes_upregulated_in_Peribronchial_fibroblasts_from_COPD_patients_compared_to_controls_Adams_et_al_2020_Sci_Adv
Caption: < 0.05 (two sided), exact P values and full list is in Supplementary Table **10**  Supplementary Tables 1
Genes (104): SORBS1, PRR5, CCN4, KLF4, HIVEP2, WSB1, GNAQ, CHSY1, LHFPL2, TOP1, CARMIL1, DDX5, DENND5A, KLF6, RYR2, MAP3K8, PTPN1, MT2A, XYLT1, SEC62, GEM, SFRP4, RAB1A, KIF13B, BEX3, RGPD8, SERPINE1, STK17B, SRSF5, USP9X, ENAH, ARFGAP3, NFATC2, MTHFD1L, TENM3, RAB6A, CD9, MYL9, NAP1L1, AHCTF1, COL5A2, ULK4, AKAP13, NFATC1, AFF4, COMMD6, PPP1CB, RPS15A, NFKB1, ATP1A1, ZFHX3, MICOS10-NBL1, EIF2S2, EMP1, FHL2, DENND4A, MT1E, FSTL1, DGKH, MMP19, MRTFA, PEAK1, RPL31, JAK1, KAT6A, SIK2, HLA-DRB1, FOSB, ABL2, FOS, RHOB, HIVEP3, CREB5, NTM, RPS6KA3, MICAL2, GXYLT2, FKBP5, WTAP, ITCH, FN1, KPNA4, SOCS3, YWHAG, ERCC1, POSTN, YWHAZ, GADD45B, SEC13, RPL10, NPC2, CECR2, LUM, KIFC3, MAP4K5, RGCC, NNMT, BTG2, CD44, RPL5, RTL8C, ZFP36, FOXO1, SULF1
